Paper: PMC5854325
Source: Rummagene, which extracts columns of genes from supplementary tables. Genes are given as human symbols even where the study used another organism, and not in the table's order.

Column: v1.xml-Table_1-Gene
Genes (8): RELA, TNFSF10, CASP8, FADD, BIRC2, BIRC3, IKBKG, IKBKB
